Paper: PMC6417284
Source: Rummagene, which extracts columns of genes from supplementary tables. Genes are given as human symbols even where the study used another organism, and not in the table's order.

Column: 13059_2019_1659_MOESM1_ESM.xlsx-S2_d-Table_S2d_Primers_for_the_19_substitution_markers_for_COLO829_experiment
Caption: and Baylor College of Medicine (BCM) on five different Illumina sequencing platforms (Additional file **1**)  Supplementary Tables S1-S5. Table S1. Datasets used. Information provided includes data type, provider, analysis type, target region size, sequencing depth, dilution ratio, and sequencer. Table S2a. Designed 19 substitution markers in COLO829 experiment (HiSeq+Kapa Enzyme; StJude dataset). Listed are chromosome, position (hg19), mutation context, ploidy for each mutations. Also listed are the MAF, mutant allele counts (Mut), total coverage (Tot) for each replicate of each lane output for Normal, Tumor, and two dilutions (1:1000 and 1:5000). For ploidy, 4v4 means 4 out of 4 allels are mutated in cancer cells, 2v4 means 2 out of 4 allele are mutated; 1v4 means 1 out of 4 alleles are mutated; 4v6 means 4 out of 6 alleles are mutated; 1v2 means 1 out of 2 alleles are mutated. The allele counts by CleanLens are based on Phred score cutoff 38. *: BRAF V600E. Table S2b. Designed 19 substitution markers in COLO829 experiment (NovaSeq with Kapa enzyme; StJude dataset). Listed are chromosome, position (hg19), mutation context, ploidy for each mutations. Also listed are the MAF, mutant allele counts (Mut), total coverage (Tot) for each replicate of each lane output for Normal, Tumor, and two dilutions (1:1000 and 1:5000). For ploidy, 4v4 means 4 out of 4 allels are mutated in cancer cells, 2v4 means 2 out of 4 allele are mutated; 1v4 means 1 out of 4 alleles are mutated; 4v6 means 4 out of 6 alleles are mutated; 1v2 means 1 out of 2 alleles are mutated. The CleanLens allele counts based on Phred score cutoff 30. *: BRAF V600E. Table S2c. Designed 19 substitution markers in COLO829 experiment (NovaSeq with Q5 enzyme; StJude dataset). Listed are chromosome, position (hg19), mutation context, ploidy for each mutations. Also listed are the MAF, mutant allele counts (Mut), total coverage (Tot) for each replicate of each lane output for Normal, Tumor, and two dilutions (1:1000 and 1:5000). For ploidy, 4v4 means 4 out of 4 allels are mutated in cancer cells, 2v4 means 2 out of 4 allele are mutated; 1v4 means 1 out of 4 alleles are mutated; 4v6 means 4 out of 6 alleles are mutated; 1v2 means 1 out of 2 alleles are mutated. The CleanLens allele counts are based on Phred score cutoff 30. *: BRAF V600E. N.D: PCR failure. Table S2d, Primers for the 19 substitution markers for COLO829 experiment. Table S3a. Mutation counts in pediatric cancers (non-NBL and NBL) and adult cancers (COSMIC v82) are listed in columns C,D,E. For COSMIC data, we also excluded markers with population allele frequency (AF) >=0.1% (from ExAC database with TCGA samples subtracted), and required mutation recurrence (Rec) to be >=1 (columns F, M, S), >=5 (columns G, N, T), and >=10 (columns H, O, U). The number of C>T/G>A mutations in high error rate context for each group are listed in columns J-O, with percentages of high error rate contexts summarized in columns P-U. Table S3b. Analysis  [...]
Genes (19): ANP32E, BRAF, BRINP2, CFHR2, DISC1, FRYL, GPR161, MAEL, MYOG, NSG1, NUP210L, PKLR, RASSF5, RUSC1, S100A7A, SYT14, TDRD5, TPM3, ZBTB41
